Paper: PMC5437382
Gene lists read by software from the paper's tables and supplementary files (Rummagene). Names were converted to human gene symbols, whatever the organism studied; row order is not kept.

Column: WJV-6-36.nxml--Unnamed_0
Caption: Table **5**  Correlations among metalloproteases, their tissue inhibitors and liver fibrosis parametersMMP-2MMP-3MMP-8MMP-9MMP-10TIMP-1TIMP-2TIMP-4TEYFPIAPRIForns
Genes (7): MMP10, MMP2, MMP3, MMP8, MMP9, TIMP1, TIMP4
